Paper: PMC11519448
Gene lists read by software from the paper's tables and supplementary files (Rummagene). Names were converted to human gene symbols, whatever the organism studied; row order is not kept.

Column: 41598_2024_Article_75240.nxml-Table_3-Gene_names
Genes (10): CCND1, SRC, EGFR, MTOR, MAPK3, BCL2L1, PPARG, PTGS2, STAT3, ESR1
